Source: Rummagene, which extracts columns of genes from supplementary tables. Genes are given as human symbols even where the study used another organism, and not in the table's order.

Genes (21): HNRNPA1 TARDBP TBK1 SQSTM1 KIF5A MATR3 FIG4 OPTN NEK1 SOD1 VAPB CHCHD10 FUS CCNF UBQLN2 TIA1 PFN1 CYLD ANG TUBA4A ANXA11
Column: v1.xml-Table_1-Type

Genes (26): ATXN2 TBK1 PFN1 NEK1 MATR3 CYLD TIA1 UBQLN2 SQSTM1 CHMP2B ANXA11 VCP OPTN CHCHD10 SOD1 FUS FIG4 SETX HNRNPA1 TUBA4A CCNF ANG TARDBP ERBB4 KIF5A VAPB
Column: v1.xml-Table_1-Gene_name

Paper: PMC12950104
